Paper: PMC11287910
Gene lists read by software from the paper's tables and supplementary files (Rummagene). Names were converted to human gene symbols, whatever the organism studied; row order is not kept.

Column: 13045_2024_Article_1571.nxml-Table_8-WHO-HAEM5; 13045_2024_Article_1571.nxml-Table_8-ICC
Genes (5): FGFR1, FLT3, JAK2, PDGFRA, PDGFRB
